Paper: PMC3827928
Gene lists read by software from the paper's tables and supplementary files (Rummagene). Names were converted to human gene symbols, whatever the organism studied; row order is not kept.

Column: 1471-2164-13-667.nxml--Gene
Caption: a cut-off threshold of 2 × 10–3, we identified 21 potentially significant genes including B**4**  P-values of four statistics for testing the association of a gene with CVD in Framingham Heart StudyB4GALNT2AKAP7BOMBSTX11PIWIL3CRY1PTGES3HMSDMNB/DYRKPIK3R4MAP3K5ZNF823CTCFTRPC4OSBPL9DYRK1AFAM19A2MRPS18CFAM175AZNF714AGPAT5
Genes (20): ABRAXAS1, AGPAT5, AKAP7, B4GALNT2, CRY1, CTCF, DYRK1A, HMSD, MAP3K5, MRPS18C, OSBPL9, PIK3R4, PIWIL3, PTGES3, STX11, TAFA2, TRPC4, WWC2, ZNF714, ZNF823
